Paper: PMC10269579
Gene lists read by software from the paper's tables and supplementary files (Rummagene). Names were converted to human gene symbols, whatever the organism studied; row order is not kept.

Column: peerj-11-15350-s005.csv--Name
Caption: Raw data from NanoString nCounter (mRNA counts before normalization)  Click here for additional data file
Genes (774): ABCA8 ABCF1 ACTB ACTR3B ACVR1B ACVR1C ACVRL1 ADAM12 ADCY9 ADD1 ADM AGR2 AGT AGTR1 AKT3 ALDH1A1 ALDOA ANGPT1 ANLN ANXA9 APH1B APOD APOE AR AREG ARID1A ARNT2 ASPM ASPN ATAD2 ATM ATOSA ATP10B AURKA AURKB AXIN1 AXIN2 B3GNT3 BAD BAG1 BAIAP2L1 BAIAP3 BAMBI BAX BBC3 BBOX1 BCAS1 BCL11A BCL2 BCL2A1 BCL2L1 BCL6B BDNF BIRC5 BLM BLVRA BMP2 BMP4 BMP5 BMP6 BMP7 BMP8A BMPR1A BMPR1B BMPR2 BNC2 BNIP3 BORCS7 BRCA1 BRCA2 BTG2 CA12 CACNA1D CACNA1H CACNA2D1 CACNA2D3 CACNG1 CACNG4 CACNG6 CALML5 CAMK2B CAV1 CBLC CCL2 CCL21 CCL3L1 CCL4 CCL5 CCL7 CCL8 CCNA1 CCNA2 CCNB1 CCND1 CCND2 CCNE1 CCNE2 CCR1 CCR2 CCR5 CD163 CD19 CD1E CD24 CD27 CD274 CD276 CD34 CD36 CD44 CD68 CD84 CD8A CD8B CDC14A CDC14B CDC20 CDC25A CDC25B CDC25C CDC6 CDC7 CDCA5 CDCA7L CDCA8 CDH1 CDH2 CDH3 CDH5 CDK1 CDK4 CDK6 CDKN1A CDKN1B CDKN1C CDKN2A CDKN2B CDKN2C CDKN2D CDKN3 CEACAM5 CEACAM6 CENPF CEP55 CETN2 CFD CHAD CHEK2 CHI3L1 CHIT1 CHRNA5 CKB CKMT1A CKS1B CLDN1 CLDN3 CLDN4 CLDN7 CLEC14A CLEC5A CMKLR1 CNTFR COL11A1 COL27A1 COL2A1 COL4A6 COL6A3 COL7A1 COL9A3 COLEC12 COMP CPA3 CREBBP CRYAB CSF3R CTSW CXADR CXCL10 CXCL12 CXCL13 CXCL5 CXCL8 CXCL9 CXCR6 CXXC5 CYBB CYP4F3 DCN DDB2 DDR2 DDX39A DEPDC1 DHRS2 DIPK2B DKK1 DKK2 DLGAP5 DLL1 DLL3 DLL4 DNAJC12 DPT DSC2 DTX1 DTX3 DTX4 DUSP4 DUSP6 E2F1 E2F5 ECM2 EDN1 EDNRB EFNA3 EFNA5 EGF EGFR EGLN2 EGLN3 EIF2AK3 EIF3B EIF4E2 EIF4EBP1 ELF3 ELK3 ELOVL2 EMCN ENO1 ENPP2 EP300 EPAS1 ERBB2 ERBB4 ERCC1 EREG ESPL1 ESR1 ETV4 ETV7 EXO1 EYA1 EYA2 EYA4 F3 FAM124B FANCF FAP FBN1 FGF1 FGF10 FGF12 FGF13 FGF18 FGF2 FGF7 FGF9 FGFR2 FGFR3 FGFR4 FGL2 FHL1 FLI1 FLNC FLRT3 FLT3 FNBP1 FOS FOSL1 FOXA1 FOXC1 FOXC2 FOXM1 FOXP3 FREM2 FST FSTL1 FSTL3 FUT3 FXYD3 FZD10 FZD7 FZD8 FZD9 G6PD GABRP GADD45A GADD45B GADD45G GAS1 GASK1B GATA3 GATA4 GDF15 GDF5 GGH GHR GJB2 GLI3 GNG4 GNLY GPC4 GPR160 GPX3 GRB2 GRB7 GREM1 GRIA3 GRIN1 GRIN2A GSK3B GTF2H2 GUSB GZMA GZMB GZMH GZMM H1-2 H2BC26 H2BC9 H3C10 HAPLN1 HAS1 HBB HDAC1 HDAC10 HDAC11 HDAC2 HDAC5 HDAC6 HDC HEG1 HELLS HEMK1 HES1 HGF HIF1A HK2 HLA-A HLA-B HLA-C HLA-DMA HLA-DMB HLA-DOB HLA-DPA1 HLA-DPB1 HLA-DQA1 HLA-DQB1 HLA-DRA HLA-DRB1 HLA-E HMGA1 HNF1A HOXA5 HOXA7 HOXA9 HOXB13 HOXB3 HSPA2 IBSP ICAM1 ID1 ID2 ID4 IDO1 IFT140 IGF1 IGF1R IKZF3 IL10RA IL11RA IL12RB2 IL13RA1 IL1B IL1R2 IL1RN IL20RA IL20RB IL22RA2 IL24 IL2RA IL2RB IL3RA IL4R IL6 IL6R IL7R INHBA INHBB IRF6 IRX1 ISG15 ISM1 ITGA6 ITGAV ITGB1 ITGB3 ITGB6 ITPR1 JAG1 JAG2 JAK1 JAK2 JAK3 JAM2 JCAD JUN KAT2B KCNB1 KDR KIAA0040 KIF11 KIF14 KIF23 KIF2C KIFC1 KIT KLRK1 KRT14 KRT17 KRT5 KRT6B KRT7 LAD1 LAG3 LAMA3 LAMB3 LAMC2 LEF1 LEFTY2 LEMD1 LEP LEPR LFNG LIF LIFR LPL LRP2 LRRC32 LTB LTBP1 MAD2L1 MAF MAML2 MAP2K4 MAP3K12 MAPK1 MAPK10 MAPK3 MAPK8IP2 MAPT MARCO MCM2 MCM3 MDM2 MED1 MELK MEOX2 MET MFNG MIA MIS18A MKI67 MLH1 MLLT3 MLPH MME MMP11 MMP14 MMP3 MMP7 MMP9 MMRN2 MRE11 MRPL19 MS4A2 MSR1 MT1G MTOR MUC1 MUS81 MYBL2 MYC MYCN MYCT1 NASP NAT1 NCAM1 NCAPH2 NDC80 NDP NEIL1 NEIL2 NEIL3 NEO1 NETO2 NFATC1 NFKBIZ NGFR NKG7 NOD2 NOTCH1 NOTCH2 NOTCH3 NPEPPS NPR1 NR4A1 NR4A3 NRCAM NRDE2 NRXN1 NRXN3 NSD1 NSD3 NTRK2 NUDT1 NUF2 NUMBL NUPR1 OAS3 OAZ1 OCLN OGN OLFML2B ORC6 PALB2 PALMD PARP1 PARP2 PARP4 PAX5 PAX8 PBX3 PCK1 PCNA PDCD1 PDCD1LG2 PDE9A PDGFB PDGFRA PDGFRB PDK4 PECAM1 PFDN2 PGK1 PGR PHGDH PIK3CA PIK3CD PIK3CG PIK3R1 PIK3R2 PIK3R3 PIK3R5 PIM1 PIP PKMYT1 PLA1A PLA2G2A PLA2G3 PLA2G4A PLA2G4F PLAAT4 PLAT PLCB1 PLCB4 PLCE1 PLD1 PMS2 POLD1 POLQ POLR2A POPDC3 PPARG PPARGC1A PPP2CB PPP2R1A PPP2R2C PRC1 PREP PRF1 PRKAA2 PRKACA PRKACB PRKCA PRKCB PRKDC PRKX PRLR PROM1 PSAT1 PSMB10 PSMB7 PSMB9 PSMC4 PTCH1 PTEN PTGDS PTGER3 PTGS2 PTTG1 PUM1 PYCARD RAC2 RAC3 RAD51 RAD51C RAD52 RAD54L RASAL1 RASGRF1 RASGRF2 RASGRP1 RB1 RBL1 RBL2 RBX1 RELN RFC4 RNASE2 RNF103 ROBO4 ROCK1 ROCK2 RORA RORB RPLP0 RPS6KA5 RPS6KB1 RPS6KB2 RRM2 RUNX3 S100A14 S100A7 S1PR1 SACK1D SCARA5 SCUBE2 SDHA SELE SERBP1 SERPINB5 SERPINH1 SF3A1 SFN SFRP1 SFRP2 SFRP4 SHC2 SHC4 SHE SHMT2 SIDT1 SIGIRR SIX1 SKA3 SKP1 SKP2 SLC2A1 SLC39A6 SLC44A4 SLPI SMAD1 SMAD3 SMAD4 SMAD5 SMC1B SMO SMURF2 SNAI1 SNAI2 SOCS1 SOCS2 SOCS3 SOX10 SOX17 SOX2 SOX9 SP1 SPC25 SPDEF SPN SPP1 SPRY1 SPRY2 SPRY4 SRPX ST6GALNAC2 STAT1 STC1 STK11IP SUV39H2 SYTL4 TAP1 TAP2 TAPBP TBC1D10B TBC1D9 TBP TBX1 TCEAL1 TCF4 TCF7L1 TEK TFDP1 TFF1 TFF3 TFRC TGFB1 TGFB2 TGFB3 TGFBR2 THBS1 THBS2 THBS4 THY1 TIE1 TIGIT TIMP4 TLE3 TLR4 TLX1 TMEM45B TMPRSS2 TMPRSS4 TNF TNFAIP6 TNFSF10 TNKS TNKS2 TNN TOP2A TP53 TPSAB1 TRIP13 TSPAN1 TSPAN7 TTK TTYH1 TUBA4A TWIST1 TWIST2 TYK2 TYMP TYMS UBB UBE2C UBE2T VCAN VEGFA VEGFD VIM VIT WDR77 WEE1 WIF1 WNT10A WNT11 WNT2 WNT4 WNT5A WNT5B WNT6 WNT7B WRN WT1 XRCC2 XRCC3 ZBTB16 ZEB1 ZEB2 ZFPM2 ZFYVE9 ZIC2 ZNF205
